Paper: PMC10312302
Gene lists read by software from the paper's tables and supplementary files (Rummagene). Names were converted to human gene symbols, whatever the organism studied; row order is not kept.

Column: piad035_suppl_supplementary_material.docx-1-Gene_name
Caption: University of California San Diego (UCSD). Further details of each cohort are provided in **Supplementary Methods**  Click here for additional data file
Genes (5): GAPDH, HSPBAP1, MX2, TGFB1, VPS37C
